Gene lists read by software from the paper's tables and supplementary files (Rummagene). Names were converted to human gene symbols, whatever the organism studied; row order is not kept.

Genes (8): B3GAT3 CBLN2 EIF2AK4 ENG LBR PYCR1 RTEL1 TGFBR3
Column: 12859_2024_Article_5841.nxml-Table_1-Gene

Genes (10): BRAF CDKN1C FANCB GALE GLI2 LHX3 MAGEL2 NDST1 OTX2 PAH
Column: 12859_2024_Article_5841.nxml-Table_2-Gene

Paper: PMC11549817
